Paper: PMC12191084
Source: Rummagene, which extracts columns of genes from supplementary tables. Genes are given as human symbols even where the study used another organism, and not in the table's order.

Column: media-1.xlsx-Suppl_Table_38-Unnamed_6
Genes (619): ABCB9, ABCC10, ABCF1, ACBD4, ACO2, ACTR5, ACVR2A, ADAMTSL3, ADARB1, ADARB2, ADCY2, ADGRA2, ADK, AGK, ALDOA, ALG10B, ALMS1, ALPK3, AMBRA1, AMT, ANK3, ANKRD44, ANKS1B, ANO10, ANP32E, ANTXR2, ANXA7, AP3B2, AP3M1, APEH, APH1A, AREL1, ARHGAP1, ARHGAP27, ARHGEF28, ARID4A, ARIH2, ARL17B, ARMC1, ASCC3, ASCL1, ASH2L, ASPHD1, ASXL3, ATG13, ATG2A, ATP6V0A2, ATRAID, ATXN7, AURKB, BAD, BAG4, BAG5, BAK1, BAP1, BBX, BCL11A, BLTP1, BMAL1, BORCS6, BORCS7, BPTF, BSN, BTAF1, BTBD1, BTN2A1, BUB1B, C15orf40, C17orf58, C3orf62, C8orf88, CACNA1D, CACNB2, CAD, CAMK2G, CAMKV, CARD19, CCDC146, CCDC32, CCDC43, CCDC51, CCDC71, CCDC88B, CCHCR1, CD276, CDC23, CDC27, CDIPT, CDK2AP1, CEBPZ, CEBPZOS, CELF4, CELSR3, CEP170, CFAP90, CGREF1, CHADL, CHCHD1, CHMP1A, CHRNA5, CIRSR, CKB, CLIP2, CLOCK, CLP1, CNNM2, CNPY3, CNTN4, COA8, COL7A1, COMTD1, COX6A1, COX8A, CPEB3, CPNE8, CREB1, CRHR1, CSE1L, CTC1, CTNNA1, CTNND1, CTTN, CTTNBP2, CUEDC2, CUL3, CUL7, CUL9, CYP2D6, DAG1, DALRD3, DARS2, DBF4B, DCAF10, DDHD2, DDR1, DDX27, DDX55, DECR1, DESI1, DGKZ, DIAPH3, DIMT1, DISP2, DNAH1, DNAJC19, DNAJC4, DNPH1, DOC2A, DOCK4, DPYSL5, DTX2, DYNLL1, DYRK1A, EFNA5, EIF3M, EIF4H, ELAVL4, ELFN1, EML1, ENC1, EP300, EPHA10, EPHA7, ERCC6L2, ESRRA, EXOC4, EXOSC3, FADS1, FADS2, FAF1, FAM120A, FAM120AOS, FAM13C, FAM168A, FAM53C, FANCA, FANCL, FAP, FARP1, FBXL15, FBXW11, FEN1, FERMT3, FGFR1, FKBP2, FKBP4, FLRT1, FMNL1, FOXP1, FOXP2, FTH1, FXR1, GANAB, GATAD2A, GATC, GIGYF2, GLT8D1, GLYCTK, GNAI2, GNL3, GNMT, GPM6A, GPR137, GPX1, GRIA1, GRIN2A, GRM4, GSDME, GTF2IRD1, GTF2IRD2, GTF2IRD2B, H2AZ1, H4C8, HARBI1, HDGFL3, HES7, HEXB, HEXIM2, HIP1R, HLA-B, HLA-C, HLA-E, HOMER2, HSPA9, HSPB1, HSPD1, HSPE1, HTT, IFRD1, IFRD2, ILRUN, IMPDH2, INA, INAFM2, INCENP, INKA1, INO80E, INPP5B, INSYN1, IP6K1, IP6K2, IPO11, IREB2, IRF3, ITFG2, ITPR3, IVD, KANSL1, KAT6B, KCTD10, KCTD13, KDM2B, KDM4A, KHK, KIAA1143, KIF21A, KIF22, KIF2A, KLC1, KLC4, KLF7, KLHDC3, KLHDC8B, KLHL20, KMT2E, KMT5A, KNL1, KNSTRN, KNTC1, KPNA2, L3MBTL2, LAMB2, LAMTOR3, LAT2, LCMT2, LETM2, LHFPL2, LIMK1, LINGO1, LRFN5, LRP1, LRRC37A, LRRC37A2, LRRC73, LRRN3, LRSAM1, LSM1, LSMEM1, MACROD1, MAD1L1, MAN1A2, MAP4, MAPT, MARCHF5, MARK2, MARK3, MATR3, MAU2, MAZ, MC1R, MDGA2, MDK, MEA1, MED19, METAP1D, METTL21A, METTL9, MMAB, MON1A, MPHOSPH9, MPV17, MRPL2, MRPS30, MSRA, MSS51, MST1, MST1R, MTF1, MTMR9, MTRFR, MTRR, MTTP, MVK, MVP, MYRF, MYT1L, NAA40, NBN, NCAM1, NCAN, NCKIPSD, NDST2, NDUFA13, NDUFA6, NDUFAF3, NDUFAF7, NECAB1, NEK4, NEMP1, NGEF, NICN1, NISCH, NKAPL, NMB, NME6, NOTCH4, NPM1, NRDC, NRXN2, NSD3, NSF, NT5C2, NT5DC2, NWD2, NXPH4, OGFOD2, ORC4, OSBP2, OTUB1, P4HTM, PACRG, PAIP2, PAX6, PBRM1, PBX1, PCGF6, PCLO, PDCD11, PDE4B, PEBP1, PER1, PES1, PEX6, PFAS, PFKFB4, PGBD1, PGPEP1, PHF7, PHKG2, PITPNM2, PLCB2, PLCB3, PLCD3, PLCL1, PLEKHM1, PLEKHO1, PLPBP, PLPP5, PLXNB1, PMM1, POFUT4, POLR1C, POMZP3, POP5, POR, PPP1R13B, PPP1R14B, PPP1R16B, PPP2R5B, PPP2R5D, PPP3CA, PPP3CB, PRDX5, PRDX6, PRKAR2A, PRKD3, PRKN, PRMT1, PRRT2, PSD, PSMA4, PSMD14, PTBP3, PTCH1, PTGIS, PTK7, PTPRF, PTPRJ, PXN, QARS1, QPRT, QRICH1, QSER1, R3HDM2, RAB27B, RAB3B, RAB6A, RALGPS1, RANGAP1, RANGRF, RAPGEF4, RBM5, RBM6, RBX1, RCN1, RCOR2, REEP2, RERE, RFC2, RFTN2, RHOA, RILPL1, RINT1, RMDN3, RNF10, RNF123, RNF34, RPL12, RPS6KA4, RRP36, RSRC1, RSRC2, SALL1, SAMD8, SAT2, SATB1, SATB2, SAXO4, SBNO1, SCAF1, SCOC, SDCCAG8, SDK1, SEC11A, SEC24C, SELENOH, SEMA3F, SEMA3G, SEMA6D, SEPTIN3, SEZ6L2, SF1, SF3A3, SF3B1, SFMBT1, SHANK2, SHISA5, SIAE, SKIC8, SLC25A12, SLC25A20, SLC26A6, SLC38A3, SLC4A10, SLC5A6, SLC9C2, SMDT1, SNAP91, SOX6, SP4, SPA17, SPATA33, SPCS1, SPG7, SPINDOC, SPIRE2, SPPL3, SRD5A3, SRF, SRRM3, STAB1, STAC3, STAU1, STIMATE, STIP1, STK10, STK24, STK4, STYXL1, SUDS3, SUGP1, SUSD1, TACC1, TAOK2, TAOK3, TBC1D5, TBR1, TCAIM, TCF19, TCF20, TCF25, TCF4, TCTA, TEF, TENM2, TIMM10, TJAP1, TLCD3B, TM6SF1, TMA7, TMED2, TMEM106B, TMEM107, TMEM165, TMEM178B, TMEM219, TMEM258, TMEM42, TMEM64, TMX2, TNFAIP2, TOB2, TOX, TRAF3, TRAIP, TRIAP1, TRMT112, TRMT61A, TSSK6, TTBK1, TTC12, TTF2, TUBB3, UBA7, UBE3B, UCN, UGT8, UQCC2, UQCC5, UQCRC1, USP19, USP24, USP4, USP54, VAMP2, VARS2, VCL, VDAC2, VEGFB, VPS37B, VPS45, VRK2, VSIG10, WBP1L, WBP2NL, WDR6, WDR73, WDR82, WSCD2, XPNPEP3, XRCC3, XRCC6, YJEFN3, YLPM1, YPEL3, ZBTB18, ZBTB20, ZBTB34, ZBTB37, ZC3H7B, ZDHHC5, ZEB2, ZFTA, ZFYVE21, ZKSCAN4, ZKSCAN7, ZKSCAN8, ZMYND11, ZNF184, ZNF197, ZNF276, ZNF318, ZNF35, ZNF391, ZNF408, ZNF445, ZNF592, ZNF660, ZNF747, ZNF768, ZNF778, ZNF79, ZNF852, ZNFX1, ZSCAN2, ZSCAN23, ZSCAN26, ZSCAN31, ZSWIM8

Column: media-1.xlsx-Suppl_Table_38-Unnamed_7
Genes (620): ABCB9, ABCC10, ABCF1, ACBD4, ACO2, ACTR5, ACVR2A, ADAMTSL3, ADARB1, ADARB2, ADCY2, ADGRA2, ADK, AGK, ALDOA, ALG10B, ALMS1, ALPK3, AMBRA1, AMT, ANK3, ANKRD44, ANKS1B, ANO10, ANP32E, ANTXR2, ANXA7, AP3B2, AP3M1, APEH, APH1A, AREL1, ARHGAP1, ARHGAP27, ARHGEF28, ARID4A, ARIH2, ARL17B, ARMC1, ASCC3, ASCL1, ASH2L, ASPHD1, ASXL3, ATG13, ATG2A, ATP6V0A2, ATRAID, ATXN7, AURKB, BAD, BAG4, BAG5, BAK1, BAP1, BBX, BCL11A, BLTP1, BMAL1, BORCS6, BORCS7, BPTF, BSN, BTAF1, BTBD1, BTN2A1, BUB1B, C15orf40, C17orf58, C3orf62, CACNA1D, CACNB2, CAD, CAMK2G, CAMKV, CARD19, CCDC146, CCDC32, CCDC43, CCDC51, CCDC71, CCDC88B, CCHCR1, CD276, CDC23, CDC27, CDIPT, CDK2AP1, CEBPZ, CELF4, CELSR3, CEP170, CFAP90, CGREF1, CHADL, CHCHD1, CHMP1A, CHRNA5, CIRSR, CKB, CLIP2, CLOCK, CLP1, CNNM2, CNPY3, CNTN4, COA8, COL7A1, COMTD1, COX6A1, COX8A, CPEB3, CPNE8, CREB1, CRHR1, CSE1L, CTC1, CTNNA1, CTNND1, CTTN, CTTNBP2, CUEDC2, CUL3, CUL7, CUL9, CYP2D6, DAG1, DALRD3, DARS2, DBF4B, DCAF10, DCP1A, DDHD2, DDR1, DDX27, DDX55, DECR1, DESI1, DGKZ, DIAPH3, DIMT1, DISP2, DNAH1, DNAJC19, DNAJC4, DNPH1, DOC2A, DOCK4, DPYSL5, DTX2, DYNLL1, DYRK1A, EFNA5, EIF3M, EIF4H, ELAVL4, ELFN1, EML1, ENC1, EP300, EPHA10, EPHA7, ERCC6L2, ESRRA, EXOC4, EXOSC3, FADS1, FADS2, FAF1, FAM120A, FAM120AOS, FAM13C, FAM168A, FAM53C, FANCA, FANCL, FAP, FARP1, FBXL15, FBXW11, FEN1, FERMT3, FGFR1, FKBP2, FKBP4, FLRT1, FMNL1, FOXP1, FOXP2, FTH1, FXR1, GANAB, GATAD2A, GATC, GIGYF2, GLT8D1, GLYCTK, GNAI2, GNL3, GNMT, GPM6A, GPR137, GPX1, GRIA1, GRIN2A, GRM4, GSDME, GTF2I, GTF2IRD1, GTF2IRD2, GTF2IRD2B, H2AZ1, H3C8, H4C8, HARBI1, HDGFL3, HES7, HEXB, HEXIM2, HIP1R, HLA-B, HLA-C, HLA-E, HOMER2, HSPA9, HSPB1, HSPD1, HSPE1, HTT, IFRD1, IFRD2, ILRUN, IMPDH2, INA, INAFM2, INCENP, INKA1, INO80E, INPP5B, INSYN1, IP6K1, IP6K2, IPO11, IREB2, IRF3, ITFG2, ITPR3, IVD, KANSL1, KAT6B, KCTD10, KCTD13, KDM2B, KDM4A, KHK, KIAA1143, KIF21A, KIF22, KIF2A, KLC1, KLC4, KLF7, KLHDC3, KLHDC8B, KLHL20, KMT2E, KMT5A, KNL1, KNSTRN, KNTC1, KPNA2, L3MBTL2, LAMB2, LAMTOR3, LAT2, LCMT2, LETM2, LHFPL2, LIMK1, LINGO1, LRFN5, LRP1, LRRC37A, LRRC37A2, LRRC73, LRRN3, LRSAM1, LSM1, LSMEM1, MACROD1, MAD1L1, MAN1A2, MAP4, MAPT, MARK2, MARK3, MATR3, MAU2, MAZ, MC1R, MDGA2, MDK, MEA1, MED19, METAP1D, METTL21A, METTL9, MMAB, MON1A, MPHOSPH9, MPV17, MRPL2, MRPS30, MSRA, MSS51, MST1, MST1R, MTF1, MTMR9, MTRFR, MTRR, MTTP, MVK, MVP, MYRF, MYT1L, NAA40, NBN, NCAM1, NCAN, NCKIPSD, NDST2, NDUFA13, NDUFA6, NDUFAF3, NDUFAF7, NECAB1, NEK4, NEMP1, NGEF, NICN1, NISCH, NKAPL, NMB, NME6, NOTCH4, NPM1, NRDC, NRXN2, NSD3, NSF, NT5C2, NT5DC2, NWD2, NXPH4, OGFOD2, ORC4, OSBP2, OTUB1, P4HTM, PACRG, PAGR1, PAIP2, PAK6, PAX6, PBRM1, PBX1, PCGF6, PCLO, PDCD11, PDE4B, PEBP1, PER1, PES1, PEX6, PFAS, PFKFB4, PGBD1, PGPEP1, PHF7, PHKG2, PITPNM2, PLCB2, PLCB3, PLCD3, PLCL1, PLEKHM1, PLEKHO1, PLPBP, PLPP5, PLXNB1, PMM1, POFUT4, POLR1C, POM121C, POMZP3, POP5, POR, PPP1R13B, PPP1R14B, PPP1R16B, PPP2R5B, PPP2R5D, PPP3CA, PPP3CB, PRDX5, PRDX6, PRKAR2A, PRKD3, PRKN, PRMT1, PRRT2, PSD, PSMA4, PSMD14, PTBP3, PTCH1, PTGIS, PTK7, PTPRF, PTPRJ, PXN, QPRT, QRICH1, QSER1, R3HDM2, RAB27B, RAB3B, RAB6A, RALGPS1, RANGAP1, RANGRF, RAPGEF4, RBM5, RBM6, RBX1, RCC1L, RCN1, RCOR2, REEP2, RERE, RFC2, RFTN2, RHOA, RILPL1, RINT1, RMDN3, RNF10, RNF123, RNF34, RPL12, RPS6KA4, RRP36, RSRC1, RSRC2, SALL1, SAMD8, SAT2, SATB1, SATB2, SAXO4, SBNO1, SCAF1, SCOC, SDCCAG8, SDK1, SEC11A, SEC24C, SELENOH, SEMA3F, SEMA3G, SEMA6D, SEZ6L2, SF1, SF3A3, SF3B1, SFMBT1, SHANK2, SHISA5, SIAE, SKIC8, SLC25A12, SLC25A20, SLC26A6, SLC38A3, SLC4A10, SLC5A6, SLC9C2, SMDT1, SNAP91, SOX6, SP4, SPA17, SPATA33, SPCS1, SPG7, SPINDOC, SPIRE2, SPPL3, SRD5A3, SRF, SRRM3, STAB1, STAC3, STAU1, STIMATE, STIP1, STK10, STK24, STK4, STYXL1, SUDS3, SUGP1, SUSD1, TACC1, TAOK2, TAOK3, TBC1D5, TBR1, TCAIM, TCF19, TCF20, TCF25, TCF4, TCTA, TEF, TENM2, TIMM10, TJAP1, TLCD3B, TM6SF1, TMA7, TMED2, TMEM106B, TMEM107, TMEM165, TMEM178B, TMEM219, TMEM258, TMEM42, TMEM64, TMX2, TNFAIP2, TOB2, TOX, TRAF3, TRAIP, TRIAP1, TRMT112, TRMT61A, TSSK6, TTBK1, TTC12, TTF2, TUBB3, UBA7, UBE3B, UCN, UGT8, UQCC2, UQCC5, UQCRC1, USP19, USP24, USP4, USP54, VAMP2, VARS2, VCL, VDAC2, VEGFB, VPS37B, VPS45, VRK2, VSIG10, WBP1L, WBP2NL, WDR6, WDR73, WDR82, WSCD2, XPNPEP3, XRCC3, XRCC6, YJEFN3, YLPM1, YPEL3, ZBTB18, ZBTB20, ZBTB34, ZBTB37, ZC3H7B, ZDHHC5, ZEB2, ZFTA, ZFYVE21, ZKSCAN4, ZKSCAN7, ZKSCAN8, ZMYND11, ZNF184, ZNF197, ZNF276, ZNF318, ZNF35, ZNF391, ZNF408, ZNF445, ZNF592, ZNF660, ZNF747, ZNF768, ZNF778, ZNF79, ZNF852, ZNFX1, ZSCAN2, ZSCAN23, ZSCAN31, ZSWIM8

Column: media-1.xlsx-Suppl_Table_39-Unnamed_6
Genes (495): ABCB9, ABCC10, ACO2, ACSBG1, ACVR2A, ADAMTSL3, ADARB1, ADARB2, ADCY2, ADK, ADRA2C, AGAP5, AKAP13, ALG10B, ALMS1, AMBRA1, AMIGO3, AMT, ANAPC5, ANGPTL2, ANK3, ANKRD11, ANKRD44, ANKS1B, ANO10, AP3B2, AP3M1, APH1A, AREL1, ARHGAP1, ARHGEF28, ARID4A, ARIH2, ARL17A, ARL17B, ARL6IP4, AS3MT, ASCC3, ASXL3, ATG13, ATXN7, B4GALT2, BAG4, BAG5, BAIAP2, BAP1, BBX, BLTP1, BMAL1, BORCS6, BORCS7, BPTF, BTAF1, BTBD1, BTN2A1, C12orf43, C15orf40, C17orf58, C1orf56, C3orf62, C8orf88, CACNB2, CAMK2G, CAMKK2, CAMKV, CCDC32, CCDC71, CCDC88B, CD40, CDIPT, CDK10, CDK2AP1, CEBPZ, CEBPZOS, CELF4, CERS6, CFAP90, CGREF1, CHADL, CHLSN, CHRM4, CIRSR, CLOCK, CNNM2, CNTN4, COA8, COL7A1, COQ5, COX19, COX8A, CPEB1, CPEB3, CPNE7, CPNE8, CREB1, CREB3L1, CRHR1, CSDC2, CSE1L, CTC1, CTNND1, CTSB, CTSK, CUL3, CUL7, CUL9, DAG1, DAGLA, DALRD3, DARS2, DDHD2, DDX27, DENR, DESI1, DGKZ, DIMT1, DISP2, DLST, DNAH1, DNAJC19, DNAJC9, DNPH1, DOC2A, DOCK4, DPF2, DPYSL5, DRC4, DYRK1A, EEF1AKMT3, EFNA5, EIF3B, EIF3M, ELAVL4, ELOVL7, EML1, ENC1, EP300, EPHA10, ESR1, EXOC4, FADS1, FADS2, FAF1, FAM120A, FAM120AOS, FAM167A, FAM168A, FAM53C, FANCA, FANCL, FARP1, FCGR1A, FEN1, FKBP9, FLRT1, FMNL1, FOXP1, FOXP2, FXR1, GATAD2A, GATC, GIGYF2, GLT8D1, GMPPB, GNAI2, GNL3, GOLGA6L4, GPR27, GPX1, GRIK3, GRIN2A, GRK4, GSDME, GSTO2, GTF2IRD2, HAPLN4, HARBI1, HDGFL3, HLA-B, HLA-DQB1, HOMER2, HSD3B7, HSDL2, HSPA9, HSPD1, HSPE1, HTR3B, HTT, HYAL2, HYAL3, HYI, HYKK, IMPDH2, INA, INPP5B, INSYN1, IP6K2, IP6K3, IREB2, IRF3, ITIH4, IVD, KANSL1, KCNB1, KCTD10, KCTD13, KDM2B, KHK, KIF2A, KLC1, KLF7, KLHDC8B, KLHL20, KMT2E, KMT5A, KNSTRN, KPNA2, L3MBTL2, LAMB2, LCMT2, LEPR, LETM2, LHFPL2, LINGO1, LRFN5, LRMDA, LRRC37A, LRRC37A2, LRRC43, LSM1, MACROD1, MAD1L1, MAFK, MAN1A2, MAP4, MAPRE3, MAPT, MAU2, MCHR1, MDGA2, MDK, MED19, MEI1, METAP1D, METTL21A, METTL9, MICALL2, MLXIP, MMAB, MON1A, MPHOSPH9, MRM2, MRPL48, MRPS30, MRPS33, MSRA, MTRFR, MVK, MVP, MYT1L, NAA40, NAGA, NCAM1, NCAN, NCKIPSD, NDST2, NDUFA6, NDUFAF3, NDUFAF7, NECAB1, NEK4, NGEF, NICN1, NISCH, NMB, NMU, NOP14, NPM1, NRDC, NRGN, NRXN2, NSD3, NSF, NT5C2, NT5C3A, NT5DC2, NUDT1, OGFOD2, ORC4, OSBP2, OTUB1, P2RX7, P4HTM, PACRG, PAX6, PBRM1, PCLO, PER1, PEX6, PFAS, PGBD1, PGPEP1, PINX1, PITPNM2, PLCB3, PLCL1, PLEKHB1, PLEKHM1, PLPP5, POFUT4, POLD3, POLR3H, POMZP3, POR, PPA2, PPM1M, PPP1R13B, PPP1R14B, PPP1R16B, PPP3CA, PREB, PRKAR2A, PRKD3, PRKN, PRMT1, PRPH2, PRRT2, PSMA4, PSMG3, PTBP3, PTCH1, PTK7, PTN, PTPRF, PTPRJ, PTTG1IP, PYGM, QARS1, QPCT, QRICH1, QSER1, RAB27B, RAB35, RAB3B, RAB6A, RALGPS1, RANGAP1, RAPGEF4, RARRES1, RBM6, RBX1, RCN1, RCOR2, RERE, RFTN2, RGS12, RHBDD2, RHOA, RHOV, RMDN3, RNF123, RNF34, RP9, RPL13, RPL7L1, RPUSD2, RSRC1, SALL1, SBNO1, SCAF1, SCAMP1, SDK1, SEC11A, SEC24C, SEMA3B, SEMA6D, SEPTIN3, SF3A3, SF3B1, SFMBT1, SHANK2, SHISA5, SLC25A12, SLC25A17, SLC38A3, SLC45A1, SLX9, SMDT1, SMIM45, SMYD5, SNAP91, SNORC, SNRNP35, SNX15, SNX8, SORCS3, SOX6, SP4, SPATA33, SPCS1, SPG7, SPINDOC, SPIRE2, SPPL3, SRD5A3, SRF, STAB1, STAU1, STH, STIMATE, STIMATE-MUSTN1, STIP1, STK24, STK4, SUDS3, SUGP1, SUSD1, SYT12, TAOK2, TAOK3, TBC1D5, TCAIM, TCF20, TCF25, TCF4, TCTA, TIMM10, TKT, TLCD3B, TM6SF1, TM9SF2, TMA7, TMEM106B, TMEM107, TMEM120A, TMEM165, TMEM219, TMEM258, TMEM42, TMEM98, TMPRSS5, TMX2, TPRKB, TRAF3, TREX1, TRMT61A, TSFM, TTC12, TUBB3, UBA7, UBE3B, UQCC2, UQCC5, USP24, USP4, VAMP2, VCL, VPS45, VPS51, VPS9D1, VRK2, WBP1L, WBP2NL, WDR6, WDR73, WNT3, WSCD2, XKR6, XPNPEP3, XRCC3, YJEFN3, ZBTB20, ZC3H7B, ZEB2, ZFP64, ZFTA, ZFYVE21, ZKSCAN7, ZNF14, ZNF184, ZNF197, ZNF276, ZNF318, ZNF35, ZNF391, ZNF408, ZNF445, ZNF501, ZNF502, ZNF592, ZNF660, ZNF852, ZNFX1, ZSCAN2, ZSCAN31

Column: media-1.xlsx-Suppl_Table_39-Unnamed_7
Genes (494): ABCB9, ABCC10, ACO2, ACSBG1, ACVR2A, ADAMTSL3, ADARB1, ADARB2, ADCY2, ADK, ADRA2C, AGAP5, AKAP13, ALG10B, ALMS1, AMBRA1, AMIGO3, AMT, ANAPC5, ANGPTL2, ANK3, ANKRD11, ANKRD44, ANKS1B, ANO10, AP3B2, AP3M1, APH1A, AREL1, ARHGAP1, ARHGEF28, ARID4A, ARIH2, ARL17A, ARL17B, ARL6IP4, AS3MT, ASCC3, ASXL3, ATG13, ATXN7, B4GALT2, BAG4, BAG5, BAIAP2, BAP1, BBX, BLTP1, BMAL1, BORCS6, BORCS7, BPTF, BTAF1, BTBD1, BTN2A1, C12orf43, C15orf40, C17orf58, C1orf56, C3orf62, CACNB2, CAMK2G, CAMKK2, CAMKV, CCDC32, CCDC39, CCDC71, CCDC88B, CD40, CDIPT, CDK10, CDK2AP1, CEBPZ, CELF4, CERS6, CFAP90, CGREF1, CHADL, CHLSN, CHRM4, CIRSR, CLOCK, CNNM2, CNTN4, COA8, COL7A1, COQ5, COX19, COX8A, CPEB1, CPEB3, CPNE7, CPNE8, CREB1, CREB3L1, CRHR1, CSDC2, CSE1L, CTC1, CTNND1, CTSB, CTSK, CUL3, CUL7, CUL9, DAG1, DAGLA, DALRD3, DARS2, DDHD2, DDX27, DENR, DESI1, DGKZ, DIMT1, DISP2, DLST, DNAH1, DNAJC19, DNAJC9, DNPH1, DOC2A, DOCK4, DPF2, DPYSL5, DRC4, DYRK1A, EEF1AKMT3, EFNA5, EIF3B, EIF3M, ELAVL4, ELOVL7, EML1, ENC1, EP300, EPHA10, ESR1, EXOC4, FADS1, FADS2, FAF1, FAM120A, FAM120AOS, FAM167A, FAM168A, FAM53C, FANCA, FANCL, FARP1, FCGR1A, FEN1, FKBP9, FLRT1, FMNL1, FOXP1, FOXP2, FXR1, GATAD2A, GATC, GIGYF2, GLT8D1, GMPPB, GNAI2, GNL3, GOLGA6L4, GPR27, GPX1, GRIK3, GRIN2A, GRK4, GSDME, GSTO2, GTF2I, GTF2IRD2, HAPLN4, HARBI1, HDGFL3, HLA-B, HLA-DQB1, HOMER2, HSD3B7, HSDL2, HSPA9, HSPD1, HSPE1, HTR3B, HTT, HYAL2, HYAL3, HYI, HYKK, IMPDH2, INA, INPP5B, INSYN1, IP6K2, IP6K3, IREB2, IRF3, ITIH4, IVD, KANSL1, KCNB1, KCTD10, KCTD13, KDM2B, KHK, KIF2A, KLC1, KLF7, KLHDC8B, KLHL20, KMT2E, KMT5A, KNSTRN, KPNA2, L3MBTL2, LAMB2, LCMT2, LEPR, LETM2, LHFPL2, LINGO1, LRFN5, LRMDA, LRRC37A, LRRC37A2, LRRC43, LSM1, MACROD1, MAD1L1, MAFK, MAN1A2, MAP4, MAPRE3, MAPT, MAU2, MCHR1, MDGA2, MDK, MED19, MEI1, METAP1D, METTL21A, METTL9, MICALL2, MLXIP, MMAB, MON1A, MPHOSPH9, MRM2, MRPL48, MRPS21, MRPS30, MRPS33, MSRA, MTRFR, MVK, MVP, MYT1L, NAA40, NAGA, NCAM1, NCAN, NCKIPSD, NDST2, NDUFA6, NDUFAF3, NDUFAF7, NECAB1, NEK4, NGEF, NICN1, NISCH, NMB, NMU, NOP14, NPM1, NRDC, NRGN, NRXN2, NSD3, NSF, NT5C2, NT5C3A, NT5DC2, NUDT1, OGFOD2, ORC4, OSBP2, OTUB1, P2RX7, P4HTM, PACRG, PAX6, PBRM1, PCLO, PER1, PEX6, PFAS, PGBD1, PGPEP1, PINX1, PITPNM2, PLCB3, PLCL1, PLEKHB1, PLEKHM1, PLPP5, POFUT4, POLD3, POLR3H, POMZP3, POR, PPA2, PPM1M, PPP1R13B, PPP1R14B, PPP1R16B, PPP3CA, PREB, PRKAR2A, PRKD3, PRKN, PRMT1, PRPH2, PRRT2, PSMA4, PSMG3, PTBP3, PTCH1, PTK7, PTN, PTPRF, PTPRJ, PTTG1IP, PYGM, QPCT, QRICH1, QSER1, RAB27B, RAB35, RAB3B, RAB6A, RALGPS1, RANGAP1, RAPGEF4, RARRES1, RBM6, RBX1, RCN1, RCOR2, RERE, RFTN2, RGS12, RHBDD2, RHOA, RHOV, RMDN3, RNF123, RNF34, RP9, RPL13, RPL7L1, RPUSD2, RSRC1, SALL1, SBNO1, SCAF1, SCAMP1, SDK1, SEC11A, SEC24C, SEMA3B, SEMA6D, SF3A3, SF3B1, SFMBT1, SHANK2, SHISA5, SLC25A12, SLC25A17, SLC38A3, SLC45A1, SLX9, SMDT1, SMIM45, SMYD5, SNAP91, SNORC, SNRNP35, SNX15, SNX8, SORCS3, SOX6, SP4, SPATA33, SPCS1, SPG7, SPINDOC, SPIRE2, SPPL3, SRD5A3, SRF, STAB1, STAU1, STH, STIMATE, STIMATE-MUSTN1, STIP1, STK24, STK4, SUDS3, SUGP1, SUSD1, SYT12, TAOK2, TAOK3, TBC1D5, TCAIM, TCF20, TCF25, TCF4, TCTA, TIMM10, TKT, TLCD3B, TM6SF1, TM9SF2, TMA7, TMEM106B, TMEM107, TMEM120A, TMEM165, TMEM219, TMEM258, TMEM42, TMEM98, TMPRSS5, TMX2, TPRKB, TRAF3, TREX1, TRMT61A, TSFM, TTC12, TUBB3, UBA7, UBE3B, UQCC2, UQCC5, USP24, USP4, VAMP2, VCL, VPS45, VPS51, VPS9D1, VRK2, WBP1L, WBP2NL, WDR6, WDR73, WNT3, WSCD2, XKR6, XPNPEP3, XRCC3, YJEFN3, ZBTB20, ZC3H7B, ZEB2, ZFP64, ZFTA, ZFYVE21, ZKSCAN7, ZNF14, ZNF184, ZNF197, ZNF276, ZNF318, ZNF35, ZNF391, ZNF408, ZNF445, ZNF501, ZNF502, ZNF592, ZNF660, ZNF852, ZNFX1, ZSCAN2, ZSCAN31
